Paper: PMC6294440
Source: Rummagene, which extracts columns of genes from supplementary tables. Genes are given as human symbols even where the study used another organism, and not in the table's order.

Column: v1.xml-Table_2-Pedigree
Genes (8): BAG3, DSP, MYPN, NEXN, OCA2, PLN, RBM20, TTN
